Paper: PMC12400638
Gene lists read by software from the paper's tables and supplementary files (Rummagene). Names were converted to human gene symbols, whatever the organism studied; row order is not kept.

Column: 13058_2025_2110_MOESM1_ESM.xlsx-Sheet1-Supplement_Table_1_The_distribution_of_circulating_oncology_related_proteins_by_cases_and_controls
Genes (86): ABL1, ADAM8, ADAMTS15, ANXA1, AREG, CA9, CCN1, CCN4, CD160, CD207, CD27, CD48, CDKN1A, CEACAM1, CEACAM5, CPE, CRNN, CTSV, CXCL13, CXCL17, DLL1, EGF, EPHA2, ERBB2, ERBB3, ERBB4, ESM1, FADD, FASLG, FCRLB, FGFBP1, FLT4, FURIN, GPC1, GPNMB, GZMB, GZMH, HGF, ICOSLG, IFNGR1, IGF1R, IL6, ITGAV, ITGB5, KDR, KITLG, KLK11, KLK14, KLK8, LGALS1, LY9, LYN, LYPD3, MDK, METAP2, MIA, MSLN, MUC16, NECTIN4, NT5E, PODXL, PPY, RET, RSPO3, S100A11, S100A4, SCAMP3, SDC1, SEZ6L, SMAD5, SPARC, TCL1A, TFPI2, TGFBR2, TLR3, TNFRSF19, TNFRSF4, TNFRSF6B, TNFSF10, TNFSF13, TXLNA, VEGFA, VIM, WFDC2, WIF1, XPNPEP2
